Paper: PMC12027727
Source: Rummagene, which extracts columns of genes from supplementary tables. Genes are given as human symbols even where the study used another organism, and not in the table's order.

Column: ijms-26-03736.nxml-Table_3-Targets_Regulators
Genes (9): STAT4 PCBP1 SRCIN1 SOX6 DDIT3 CBX7 TFAP2C PTPRU TCEAL1
